Paper: PMC10025542
Gene lists read by software from the paper's tables and supplementary files (Rummagene). Names were converted to human gene symbols, whatever the organism studied; row order is not kept.

Column: DataSheet1.CSV--Only_DEG
Caption: Click here for additional data file
Genes (384): EDNRB NPAS2 BTC MAOA S100P RGS1 AASS FBP1 NAP1L3 RPGR LIPC FOXC2 THY1 FANCF WIF1 JUNB EIF1AY SIL1 NELL1 TGFBRAP1 NAGK CCL20 DUSP8 IRAG2 SOCS3 USP9Y DPYS MXRA5 GAP43 ME2 VAMP8 SELE TK1 GADD45B BLNK GCHFR ANKRD11 CLEC4A CHD1 SLC27A6 CHST7 STC1 PRG2 CD52 ST8SIA4 LGI2 CEBPD SLC9A5 C1QTNF3 SC5D TPSAB1 EPN1 ANTXR1 SLC6A8 PNRC1 HK3 TNFRSF10B DYRK3 PLPP3 DDX21 INHBB RAC2 MMP1 ARC GPSM2 PTGDS KLHL29 GLRB GPR65 ZBTB16 CYP27A1 NAMPT MED1 FOS RPE65 ADA2 VEGFC FNDC4 IRAK3 RUFY2 PLXNC1 WNT5B ACACB FOSB THBD GPR183 IFIT1 PKIA PGAP1 LY86 NDC80 HAS1 PRR11 CCNL1 HEXA ST8SIA1 LTC4S DNAJC3 TRAF3IP3 CCL19 IFI30 SDC4 SLC5A3 KIF11 PIGA AIF1 DUSP4 ERAP2 TNFSF12 FDXR BGN HLA-DQA1 TNFRSF11A SLC29A3 KCNN4 KDM5D APLNR KCNK15 PCDH1 HTR2B OLR1 RALGAPA1 NPL CSF1R PTPRC RRAD SNCAIP PER3 AREG TRIL SNAI1 CORO1A RGS13 SRSF5 SGCG ADAMTS1 KLF9 HSFX1 CD2 ZNF671 NUDT11 FUCA1 GAMT MAFF OSGEPL1 BCL6 GAL3ST4 ZNF331 TNFRSF11B HLA-DMB DHX34 DUSP5 SEL1L3 TMEM106C PIM1 PPARGC1A IL11RA FKBP5 ANOS1 MMP9 RTN1 TMEM51 CEBPA IER2 ITGA4 IER5 HSPA1B ABLIM1 MZT2B MEST GPR88 CXCL3 OGN TAF9B NCF1 CBX6 PSG7 MCOLN3 ARL4C HSD11B2 ZNF668 ELL2 MBNL2 NLGN4Y RAPGEF1 MYOM2 SPRY4 TIMP4 NKG7 LIF NR4A3 PNMA8A CRIP1 C1orf54 RRAS C17orf75 CLIC3 ZC3H12A RHOBTB1 KDELR3 CDH11 POU2AF1 TPPP3 SLC35E1 COPZ2 LGALSL MN1 NFX1 STMN2 MCF2L LAIR1 PODNL1 FAP RGS2 LAMA3 MCL1 MGAT4C PFKFB3 SMN1 TNIP3 MTHFD2 TTLL1 SERPINE1 OSBPL3 CBR3 DUSP2 ZBED8 PRSS23 ADAMTS5 NREP NALF1 MXD1 PMAIP1 GADD45A ERMAP RTP4 CXCL12 DEPP1 SPPL2B IL1R1 COL1A2 APOC2 ACKR1 KLF6 PPP1R15A CH25H APOD THBS1 FLRT2 UGCG BSCL2 ZBTB43 CYP4B1 PTN CLEC3B EIF4A1 TAC1 LTA4H NR5A1 TAF1C KLF4 ADAMTS9 EDN1 DPT GABRB1 ISLR IL1R2 BAG3 CCL3 PDZRN4 RGS16 TDO2 ARHGAP25 CXCL8 NEDD9 LOXL1 NR4A2 EPYC GLT8D2 CCN1 ARID5A TCIM TM6SF1 UCP2 CCZ1B DPYSL3 SDC3 SYT17 C14orf132 PTGS1 DKK2 JPT1 CXADR SOD2 TLR8 TLR7 PALM2AKAP2 PER1 B3GALNT1 BTBD2 VEGFD CX3CR1 EFNB2 LST1 EBLN2 MS4A1 GOLM1 HS3ST3A1 DDX3Y ING4 CDK5 SGCA DOCK2 LCK GABRA4 ZFP36L2 PNMT IER3 KLF13 FCER1A SLC16A7 CD37 TNKS2 IRS2 NUDT1 HOXB6 HCFC1R1 MMP3 HSPA1A SEC23A SLC19A2 ADM NFIL3 FGGY CCL25 SCRG1 CRABP2 PTHLH SLC6A3 HLA-DPB1 CSPP1 TM4SF1 NUP188 FOXO3 CLDN5 THBS4 TGFBR2 TPSB2 APOLD1 LRP1B HPGDS ZNF135 PCDH12 CSN1S1 PHKA1 SLCO4A1 FAM107A ADH1B COXFA4L2 HEMK2 ZNF160 IL3RA MYC TNFSF11 CRY2 ZIC1 SCG2 RPS4Y1 MAP3K8 FRMD4A CPA3 TREM2 GPR4 USP53 ANGPTL4 FOXO3B CCDC102B FNDC11 BTG2 ABCC3 NID2 CRISPLD2 LRRC17 FOSL2

Column: DataSheet1.CSV--Only_Driver_gene
Caption: Click here for additional data file
Genes (196): GLS2 MFN2 AMN PAQR3 WWTR1 SNX4 TFR2 ADAM23 IFNA16 MDM2 SNCA MIOX IFNA1 SOCS1 METTL14 TIMP1 LPCAT3 QSOX1 DDR2 MLLT1 ALOXE3 PGD AQP5 MICU1 IFNA21 IFNA7 MAPK3 SCP2 WIPI2 FOXO4 PHKG2 LYRM1 NOX5 SMAD7 MDM4 MAPK9 OSBPL9 HDDC3 ANO6 PRKCA PTEN CFL1 CYB5R1 KLF2 INTS2 KDM5C CYBB PEX6 GSK3B BRD7 EGLN2 IFNA6 PPARG HRAS USP7 EGFR ATM AGPS CDO1 TRIM46 TTPA TRIM21 ULK1 MYB PANX1 ATG5 PEX12 HILPDA PTPN6 EPAS1 BACH1 IFNA5 BAP1 IFNA8 YY1AP1 IDO1 PHF21A DNAJB6 ABCC1 TGFBR1 IFNA14 POR WIPI1 CIRBP ATG7 ATG3 MYCN SAT1 TOR2A CD82 IFNA4 BID CPEB1 IFNA2 IDH1 DPEP1 ELOVL5 LONP1 BECN1 SELENOI CGAS CTSB SLC25A28 CLTRN NOX1 TLR4 MIB2 SLC38A1 DUOX1 NR1D2 DLD MMD AQP3 ACSL1 MTDH LPIN1 KRAS CDCA3 PIEZO1 PEX10 DCAF7 CYP4F8 SLC39A7 IFNA17 TGFB1 CDKN2A GPAT4 ACO1 CARS1 NCOA4 FLT3 FADS1 KDM6B NDRG1 SNX5 LCE2C MAP1LC3A MTCH1 KEAP1 LIG3 PEX3 MAPK1 DPP4 AQP8 TIMM9 EMC2 PEX2 PRKAA1 CS KDM5A MAP3K11 ALOX15B BRPF1 AEBP2 ACADSB SLC11A2 LGMN ULK2 COX4I2 LIFR POM121L12 ATG13 IFNA13 IFNG ACVR1B CCDC6 NRAS MIB1 FAR1 NOX4 MAP3K14 GJA1 YTHDC2 TBK1 GRIA3 SLC1A5 KMT2D SMG9 ALOX12B IFNA10 TSC1 FBXW7 YAP1 CYGB TRIM26 ACSL4 PGRMC1 NOX3 PEBP1 NR1D1 ATG4D MAPK8 STING1 GABARAPL2 CHP1 ATG16L1

Column: DataSheet1.CSV--Only_Suppressor_gene
Caption: Click here for additional data file
Genes (155): PARP6 CREB1 SRC SRSF9 PARP2 LAMP2 MAPKAP1 PEDS1 NUPR1 TRIB2 ISCU PROM2 OTUB1 SUV39H1 ABHD12 BCAT2 BRD2 GSTM1 TMSB4Y DHODH CA9 PLA2G6 LCN2 FH ADAMTS13 NR5A2 TYRO3 SENP1 PARP11 PTPN18 PARP10 KLHDC3 MPC1 PARP12 MTF1 FANCD2 VCP CAV1 PARP3 MEF2C CISD3 AR CISD1 ENO3 ETV4 TFAP2A PPP1R13L SLC16A1 PARP14 MGST1 CD44 IDH2 CHMP1A TP63 ALDH3A2 PANX2 NEDD4L SREBF1 FTMT SIAH2 ADIPOQ PROK2 RNF113A AKR1C2 FGF21 SCD PIR CDH1 VDR CREB3 NEDD4 EZH2 AKR1C1 RARRES2 FABP4 MT1G ACSL3 PRDX6 PARP1 BRD4 SIRT6 MARCHF5 FXN TFAM HSF1 ABCC5 PARP16 AKR1C3 STAT3 RPTOR BRDT RBMS1 ATF2 PARP9 BEX1 PRR5 HSPA5 PDSS2 CREB5 FZD7 GCLC MUC1 USP35 HCAR1 KDM3B STK11 FURIN COPZ1 ECH1 PPARD AKT1S1 MTOR TERT ASAH2 ENPP2 MLST8 PML GALNT14 CISD2 SQSTM1 P4HB NQO1 CAMKK2 DAZAP1 RB1 NF2 PARP15 PARP8 RICTOR PARK7 MS4A15 BRD3 AHCY SREBF2 CDC25A NT5DC2 TXN TMSB4X FNDC5 SIRT2 ACOT1 PARP4 HELLS AIFM2 CHMP5 GLRX5 CP PPARA TMBIM4 ARF6 SOX2 DECR1 KDM4A NFS1 CHMP6

Column: DataSheet1.CSV--Only_Unclassified_gene
Caption: Click here for additional data file
Genes (63): OXSR1 HAMP PCK2 EIF2AK4 SLC2A8 DDIT3 JDP2 TXNIP SELENOS BNIP3 NGB HERPUD1 LURAP1L MAFG CEBPG NCF2 DRD5 LRRFIP1 HSD17B11 MT3 SLC2A12 ARRDC3 XBP1 NNMT ASNS MMP13 YWHAE PSAT1 AURKA GABPB1 SLC1A4 TFAP2C UBC HAVCR1 GPX2 HIC1 TSC22D3 VLDLR ALB GPT2 STEAP3 SETD1B ATP6V1G2 HNF4A PLIN4 SRXN1 TXNRD1 ZNF419 KLHL24 TUBE1 SP1 DRD4 ZFP69B EIF2S1 TRIB3 HBA1 IL33 SLC2A1 RGS4 STMN1 SLC2A6 MAP3K5 RIPK1

Column: DataSheet1.CSV--DEG_AND_Driver_gene_NOT_Marker_gene_NOT_Suppressor_gene_NOT_Unclassified_gene
Caption: Click here for additional data file
Genes (8): DUOX2 TNFAIP3 GABARAPL1 EGR1 IL1B GSTZ1 ZEB1 SLC39A14

Column: DataSheet1.CSV--DEG_AND_Suppressor_gene_NOT_Driver_gene_NOT_Marker_gene_NOT_Unclassified_gene
Caption: Click here for additional data file
Genes (10): CDKN1A GCH1 JUN PDK4 ZFP36 PLIN2 KIF20A NR4A1 BMAL1 NCOA3

Column: DataSheet1.CSV--DEG_AND_Unclassified_gene_NOT_Driver_gene_NOT_Marker_gene_NOT_Suppressor_gene
Caption: Click here for additional data file
Genes (10): SLC7A5 SLC2A3 CXCL2 SLC2A14 CBR1 DDIT4 DUSP1 ANGPTL7 CAPG VEGFA

Column: DataSheet1.CSV--Driver_gene_AND_Suppressor_gene_NOT_DEG_NOT_Marker_gene_NOT_Unclassified_gene
Caption: Click here for additional data file
Genes (12): PRKAA2 FADS2 USP11 SMPD1 VDAC2 PIK3CA G6PD SIRT1 HIF1A TP53 SIRT3 GOT1

Column: DataSheet1.CSV--Driver_gene_AND_Unclassified_gene_NOT_DEG_NOT_Marker_gene_NOT_Suppressor_gene
Caption: Click here for additional data file
Genes (11): ELAVL1 ATP5MC3 ALOX15 IREB2 HMGB1 AGPAT3 ALOX5 RPL8 ACSF2 MAPK14 ALOX12

Column: DataSheet1.CSV--Suppressor_gene_AND_Unclassified_gene_NOT_DEG_NOT_Driver_gene_NOT_Marker_gene
Caption: Click here for additional data file
Genes (9): SLC3A2 RRM2 GDF15 PRDX1 CBS NOS2 RELA SESN2 FTL
